Gene lists read by software from the paper's tables and supplementary files (Rummagene). Names were converted to human gene symbols, whatever the organism studied; row order is not kept.

Genes (5): IL10, IL17A, IL2, IL4, IL6
Column: cc11404-S2.DOCX-0-enrollment; cc11404-S2.DOCX-1-end
Caption: of sepsis had a profound global reduction in cytokine secretion when stimulated in vitro [**2**]  Additional file 2Supplemental Table 2: Stimulated PBMC cytokine secretion. PBMCs were isolated from patients with sepsis or normal controls at enrollment and again at the end of the protocol. The cells were stimulated in vitro with α-CD3 and α-CD28 antibodies for either five or 48 hours and culture supernatants analyzed for cytokine content by multiplex ELISA (Cytokine Bead Array, B-D Biosciences). Results shown are mean ± standard deviation for all subjects and reported as pg/ml. * = P < 0.05. ** = P < 0.01 by Mann-Whitney test  Click here for file

Paper: PMC3580670
